Paper: PMC9343434 (part 3 of 3)
Gene lists read by software from the paper's tables and supplementary files (Rummagene). Names were converted to human gene symbols, whatever the organism studied; row order is not kept.

Column: 41419_2022_5125_MOESM10_ESM.xlsx-Regulators-Regulator
Caption: Supplementary File-8
Genes (160): SMAD2, NOTCH1, GATA1, PPP1R14B, RNF20, CD46, NUPR1, PRAG1, FGF8, PTGES, PSEN1, PRMT7, EPHX2, CYP4F2, TRIM24, CACNA1D, SUZ12, ZMIZ1, HSF4, BMP5, MAML1, FMN1, MYCN, SOX2, WLS, HHEX, CLDN7, DRAP1, NAB2, HSPBP1, LAMA5, FANCG, HBG1, RAX, LIF, GATA5, MTF2, KDM7A, KDM6A, NOX1, HNRNPD, GATA4, APLN, VWF, ADAM15, PLN, DNAJC3, ARHGDIG, COL9A1, APLNR, FEV, LMX1A, LNX2, NUMB, MMP7, NFIA, ZFPM1, ADAM12, TIGIT, CDK1, PTPN11, SWAP70, HES7, FANCL, POU5F1, RBPJ, FANCE, MAPK8IP3, CBFA2T2, FKBP1B, RPS6KA3, PMP22, SALL4, IL3, IKZF1, IQGAP2, APBB1, MGAT3, EDAR, EPAS1, RND3, MEF2C, POU3F2, SOX12, RBM15, HIF1A, DLL3, FGFR1, ITPR1, CNBP, ADRB1, FANCA, ADAM17, ELP1, TNFRSF8, WIPF1, NRG1, MIB1, PDK4, FOXM1, NOTCH3, MAML3, TBX5, F2, EPHA2, ADGRV1, TNFSF11, PIAS4, NANOG, GATA6, HOXD3, CHD3, SALL1, PDK2, CBX5, TOR1A, CYP2C9, CD180, EOMES, THBS2, LMO4, CRBN, FERD3L, HESX1, ITGAL, HIRA, MSI1, KLF4, BCR, RB1, ADRA2B, SOX1, RBPJL, LARP1, WNT1, PAX3, MSGN1, LMX1B, TTYH1, ZBTB10, SPEN, FANCF, ADAM9, PGR, SPARC, PTGS2, HBB, CHD7, KCNE3, MITF, SMARCD3, LSM10, SLC22A16, CASQ2, JMJD1C, MAML2, NPAT, CBX8, CYP26A1, DLL4

Column: 41419_2022_5125_MOESM14_ESM.xlsx-Regulators-Regulator
Caption: Supplementary File-12
Genes (827): KDM1A, DBF4B, E2F4, BMPR1A, DDX5, ZBED6, RHOC, IRF2, RELA, JMJD1C, APP, HOXD12, CDT1, IFNA2, HDLBP, SOX5, CHEK1, BSCL2, FBXO44, GNA13, PRKG1, HMGA1, PEX2, NELFA, PPARG, MAPK9, PRKAA1, RXRA, CSF3, CD40, DACH1, PTGER2, TSPYL2, CTNNB1, SMAD4, CHD4, F2, TGM2, ERN1, CBX8, NOTCH4, MBD2, KRT18, TEAD4, CTBP1, KRAS, ALKBH5, CCL5, JAM2, IKZF1, RLIM, ROR2, NASP, GLI1, SPHK1, SUV39H1, LDLR, GPC1, CR1L, ARHGDIG, KDM2B, SAC3D1, BDKRB2, TAF6, NELFB, SGK1, EGFR, SCML2, SP3, RARA, TP73, MAGED1, PRPF19, ANGPT2, NKX2-5, PPP2CA, JUN, FAM3B, RETNLB, MSX1, GAS2L3, EDNRA, DDX24, VCAN, ITGA1, ITGA5, ATP8A2, H3C14, FOXO4, CLDN7, BMP7, LLGL2, H3-4, TRIM54, TNC, SRC, JADE1, CYP11B1, CRBN, HOXD10, NEUROG1, EPO, TLR7, DAB2IP, MTBP, FLT1, ATF1, PPARGC1A, DGCR8, USF2, PRKCA, MAPK7, AMOT, PRKCE, RB1CC1, EPHB4, MED23, FILIP1, TOPBP1, HOXC8, S1PR1, TAF4, AIP, HNRNPH1, STUB1, NMB, ID4, PTEN, RNF126, HOXA9, HEXIM1, NR3C2, PAX3, BCAN, P2RY2, IFNLR1, PDCD4, BCAR1, USF1, TBX5, SP100, WT1, FOXM1, SAFB, IL18RAP, CCNH, CAV2, DNMT1, NQO2, CCT5, THEM4, IRS1, SNAI2, IKBKE, PTGS2, SOX17, COL7A1, ZBTB33, FAT1, HSP90AA1, GATA4, DHX8, GRP, NCAM1, FOXC1, ZBTB7C, CRTAP, COL18A1, QKI, ARMC10, FH, ANLN, CEBPA, PCBP4, PPIF, TIMP1, ATN1, TP53, MYOCD, SMYD3, ETS1, DCN, DUSP1, EIF3E, MYL2, SLC16A2, ELK1, ZBTB8A, MYD88, RNASEH2B, SIGLEC7, GNA15, HDAC3, EOMES, NOG, ARHGDIB, YBX1, PLA2G2F, NOSTRIN, SULF1, EXT1, SYNJ2BP, MYOD1, FBXL12, COL9A1, CSF1R, FOXL1, PTH, ING3, ZFP36, EGLN3, IFNE, FGFR3, HOXC5, FOXG1, MARCHF9, CD24, EREG, RXRB, F2RL1, RPS15, DKK3, CCN1, LMNA, MAP3K7, ROCK2, PEX14, NKX2-1, GLI3, RAC2, CCN5, PTK2, PAX6, NTRK1, TIMP3, TEAD1, GPER1, IL10, ARNT, WNT5A, MRTFB, LMX1B, KITLG, BRAF, NRG1, CXCR4, KDM5B, MFAP2, GNA14, YY1, GNAQ, AXIN1, MMP1, BMP6, PBX1, UBE2K, IKBKB, HNRNPK, SMTNL1, ING5, BRCA1, VHL, SMAD3, ZNF451, TFPI, SIRT1, NR3C1, F2R, TLR9, GNRH1, DIRAS3, ATXN3, PTP4A3, CBR1, CTR9, STAT3, HOXA13, TBX2, TNFSF11, ABLIM3, CDK10, ANGPTL3, VGLL3, TFF1, AGER, EIF2B5, NFKB1, THBS4, KAT5, HDAC6, CYBA, RAPGEF1, FRZB, MAP2K5, PCLAF, IL6, HDAC4, RAC1, EGR1, PARP1, LCOR, OGT, CGGBP1, BAG1, CXXC1, TFRC, DMRT1, SRF, GADD45A, WNT16, PPP2CB, HGF, NRAS, CDH1, CNR1, S100A8, MEMO1, LAMC1, CSF2, AGT, RAD21, TP63, EGR2, HRAS, EPAS1, ELAC2, KDM3A, SMARCE1, S1PR2, DNASE1L3, GTF2I, PADI2, BRD2, EPHB1, PTGES3, KRIT1, PPP1R3A, NFKBIA, ESR1, GAB3, CCAR1, FOXF2, CSF1, GUSB, NRXN1, LMTK3, IL1A, TRIM24, NFATC2, FN1, HIF1A, SNCA, POLDIP3, TFAP2B, HDAC2, NGF, CD99, CDCA2, HPGD, DYNLL1, COL4A3, PRKCD, RNF187, CUX1, ANKH, RAE1, GDF2, HLX, IGF1R, RABL6, IPMK, ALG1, PGAM1, AR, PLAA, MARCHF2, TCF4, MKNK1, SULF2, BATF2, SPRY4, PPP5C, S100B, ERBB2, DUOX2, PIAS2, TBXT, MYOC, FOXO1, CASR, ANXA7, HNRNPA2B1, CEBPD, RRP1B, CHD1, NCOA2, MTNR1B, PRKAG3, BCAS3, TCIM, ZBTB5, CHRM1, SMAD7, MAPK10, TAB2, TNFSF10, SRRT, TGFBR2, PAEP, TCF12, RNF111, MED1, GALR2, POU2F2, ACTG1, MCPH1, MARCHF6, POU2F1, BDNF, TCF21, EIF4G2, IKZF3, RARG, SRA1, NUPR1, RPS6KA5, LEP, RAF1, MAP3K8, EDN1, DNMT3B, PTHLH, IFNG, CTNNBIP1, TGFB1, SOX1, GATA6, GABPA, SS18, TCF3, FGF8, MDC1, SRSF3, MLLT3, MAGEA4, ACER3, EP300, SOD1, RNF138, HTT, GFI1B, RAB4A, CASZ1, APC, GABPB2, RUNX2, OGA, S100A6, HEY1, NCOA4, EBF4, SORL1, CUL3, FANCC, F7, APLNR, EZH2, USP42, CHADL, MAPK12, COLQ, BMPER, VTN, WNT3, DLX3, GMNN, RAD51, ESRRB, EID2, RNF40, CD44, GRIP1, CAV1, MAP2K1, TGFB3, KHDRBS2, RARB, NUMBL, PNN, THBS1, RHOB, TREM2, SKIL, TREM1, LILRB1, STK11, ESR2, BMP2, TMPRSS2, PLG, CCR2, S1PR3, FGFR2, VANGL1, VAX2, CDK19, MECOM, FZD2, ALOX5, MAPK11, RHOJ, FRAT1, SET, SH3GLB2, SLC12A2, HUWE1, EP400, IFNB1, MAP2K2, MAPK3, SLC6A3, ETV7, FANK1, DKK1, NEK7, CBX5, ZBTB49, MTNR1A, EED, SPRY2, CCNI, STAT5B, NPPA, INS, TRRAP, SP1, CHKA, DICER1, CAMK4, ATF2, HOXD3, ADRB3, AATF, KLF2, UBE2E1, NSUN6, COL1A1, HOXB5, IGFBP7, ERBB3, TFAP4, RND3, ETV5, ABLIM2, HMOX1, ROCK1, BAG3, FOXL2, BCL2L12, SPDEF, TAB1, RPLP2, KDM4A, SMAD1, HBEGF, NR1H4, JAG1, MAPK8, NAE1, GATA1, CABLES1, TEK, EDN2, CCNE1, ERBIN, WWTR1, EWSR1, NCOA3, APOE, FOXC2, OSM, CDH13, STAT2, SPTAN1, RPL11, ECE1, RAP1A, MYC, AURKAIP1, CDX2, FAS, FXYD1, SMC3, CDKN2A, FOXO3, ALB, TGFBR1, DNAH5, WNT1, IGF1, FOS, PLK1, ANXA2, CDK4, SPP1, CACNA1C, JAK2, ACSL4, CCND1, PGR, PTGFR, SCNN1G, RSPO3, APEX1, HSPE1, ZNF217, GTF2B, REL, CA9, TNF, BCL2L1, AHR, MAZ, NBN, MAP2K7, VDR, HBP1, ACTL6A, PAX9, FHL2, PF4, KLF4, VEGFA, BMP4, NSA2, PLSCR1, NDRG1, ZBTB17, NR1H3, IL4, INHA, DPY30, MYB, MAP3K1, CDH11, CREBBP, PARG, PPP3CA, UPF2, MYCN, VRK2, SMARCA2, PTPN3, ETS2, ZFYVE16, IFNAR2, WNT3A, IL15, ROR1, LAMB2, DMD, ATM, ETV4, NCR2, CTSG, GATAD2B, PRR13, PTPRJ, NFAT5, TERT, ACOX1, APBB1, PML, BMI1, ABRA, CBX7, PKP2, SYVN1, PEBP4, YOD1, DDX17, HDAC5, IGF2, IL13, KLF6, FOXA1, INSR, EHMT2, TANK, SMARCB1, AMOTL2, PRDM5, SEL1L, RCE1, MED28, HOXC9, FOXF1, NCOR2, HEY2, IL10RA, TARBP2, FGFR1, MACROH2A1, MEOX2, MAPK1, KLK4, SLC8A1, IL17A, TFEC, RNF7, DNMT3A, NLRP12, RUNX1, TWIST1, HIF3A, LYL1, NAMPT, PDLIM2, BMPR1B, RUNX3, IL5, MAP2K4, ARHGAP31, IL1B, INHBA, SETD2, DOT1L, VANGL2, S100A9, BOC, INHBB, CTSO, S100A4, PRC1, IL2, ARFGEF2, BOK, FBN1, ERBB4, SNAI1, LMNB1, BRD4, KLF11, SALL2, WDR82, NQO1, GREM1, HOXB9, ACVR2B, TLR3, CTSS, SHH, TEAD2, TEAD3, NFATC4, ERG, ACVRL1, EGLN1, CDK1, MYT1, EMD, SKP1, CAT, YAP1, NOTCH1, LUC7L3, ACVR1C, ARL6IP5, BHLHA15, RASSF1, TXN, TBP, ADAM12, OXT, BORCS8-MEF2B, CXCL12, RBMX, IBSP, CREB1, MARCHF4, LPAR5, TGFB2, ABLIM1, JAK1, ABL1, AMOTL1, ACTN4, SOX6, HDAC7, FKBPL, FGF2, MRTFA, ITGB1, FGF1, MYH10, FOLR1, ATF4, STAT5A, CDKN1A, WDR13, CD40LG, ROBO1, MYBPC1, POU5F1, CALR, MEF2C, MED6, KAT2A, EGR3, MET, EGF, ACKR3, SOX2, TADA3, RFX4, GABPB1, SIGLEC9, HMGB1, TMPO, PSMB8, SMARCA4, SETD1A, HAND2, CEBPB, AGTR1, SIRT6, SEM1

Column: 41419_2022_5125_MOESM8_ESM.xlsx-Regulators-Regulator
Caption: Supplementary File-6
Genes (303): TGFB3, MYOCD, PLAGL2, IL10RA, HNF1A, EAF2, CASP9, AMOTL2, MYC, ACSL4, AGTR1, TFCP2, PLPP3, LAYN, JMY, PARM1, TP63, PHF2, EAF1, GMNN, PKIA, OSM, ERN1, IFNA8, CDH1, SRF, TRPC6, SMO, ALOX12, VEGFA, FAM3B, ERBB3, ADIPOQ, SMAD4, CHGB, LAMC1, EPHB4, TERF2IP, PIK3C3, BMP4, CDKN2A, COL18A1, MRTFB, ITGB1, SOX3, GJC2, CBX5, NFIC, COLQ, RASSF1, IFNA16, GLS, TSPAN15, F2R, FBN1, NEUROG1, SSBP1, VPS33B, HOXA10, JUND, LGALS3BP, GNRH1, IFNG, CITED1, GNA14, FGF2, PROM1, CR1L, ERBB2, NFATC4, SPDEF, BTG2, PRRX2, HLX, KLF2, GPR65, COL5A1, SGMS2, CTSG, COL9A1, AHR, GBP1, DDX5, HNRNPH1, C5, CTNNAL1, LEFTY2, FGFR2, STAT5A, KCTD11, F2, DDX1, TSPAN17, HEY2, TSPAN14, CBX7, NDST2, POU3F2, L3MBTL1, POR, STC1, TSPAN33, CTSS, RAD21, TGFB1, MSTN, SALL1, AKT1, MYB, EGR1, TIMP1, HMGB1, LSM10, FREM1, SOX1, TNF, IGHMBP2, BSCL2, IL6R, FERMT2, GNAQ, MSC, ZNF426, NKX2-3, CTNNB1, MMP2, CNP, CPXM1, SMAD3, HTRA1, IFNA14, MAP2K7, NRAS, DYSF, ZBED6, IFNA6, TSPAN10, DDX20, RBM14, EOMES, IDO1, IL17F, ITGAV, NR4A2, NR2F1, CTCF, TERT, CYP26A1, ELF3, IFNA5, PRKAG3, MED24, IQGAP2, TSPAN5, EDN1, IFNL4, RBM17, PRL, C2, HAO1, HRAS, CLDN7, SIX5, HIC1, BOK, IFNA7, WNT1, KRAS, CYP11B2, ADAM12, CTSK, VGLL3, IL6, NFKBIA, EBF2, COL3A1, THRB, IFNA21, ARHGAP31, SLC4A1, NAB2, ADAMTS1, NR1I3, PRSS2, IL32, SOX4, INPP5K, TWIST1, FOXO3, PTH, GATA6, TLR2, NOG, BIRC5, LMX1B, MAPK14, IGF1, MAP2K1, IL10, PLAA, PTGS2, IL17A, FOS, MED4, GDNF, NEDD9, HSD11B1, BAHD1, UCP1, ESR2, PURB, SIRT1, COL4A3, SFTPA1, CHI3L1, IKZF1, ADCYAP1, TCF20, SLC2A1, PBX2, IGF2, AGT, ETV6, MBD3, PLAT, CD44, GALNT6, FGF13, MYBBP1A, STAT3, EEF1D, EFNA1, IKZF3, B4GALNT2, RELA, TAF4B, NTN4, SNCA, APOC3, IL1RN, MARCHF5, CXCL12, KDM6A, PYGO1, CDC73, RANBP2, MIF, WNT3A, TBX5, PTPRA, FGR, ITGA3, FEV, FCGR1A, IFT20, PGR, CSF3, IGF2BP1, POU4F1, LMNA, DDX17, SLC39A8, TBP, SLC3A2, GJB6, ARK2C, FECH, CCL11, CUX2, IFNK, PTCH1, APC, AMOT, IGF2BP3, CHL1, EED, PTPN3, WNT9B, P2RX4, GATA4, SFN, ALX4, ACKR3, MAPK8, POU2F1, FBXO8, AIRE, SMAD7, RBM39, IFNA17, KLF8, NKX2-1, CCR2, VCAN, FZD8, MYOC, IFNA10, SPMAP1, MAP2K6, AMOTL1, CBFA2T2, EIF4E2, NOTCH1

Column: 41419_2022_5125_MOESM5_ESM.xlsx-Regulators-Regulator
Caption: Supplementary File-3
Genes (827): TNFRSF4, SMARCA1, H1-2, REV3L, KRAS, NEURL1, AREG, DNAJB1, DPP3, STAT3, FGF21, ACVR1C, RUVBL2, MCRS1, TAF4, CSF3, KITLG, KLF2, IL4, SYNJ2BP, NANOG, GMNN, USP36, LDLRAP1, SPRR3, STAMBP, NOTCH2, GFI1B, AMOTL2, PRDM1, BCKDHA, RAD51, GUSB, PPP2R5A, GNL3, LIN28B, ACAT1, YEATS4, TRAM2, TBX3, EGR2, HOXA10, CAV1, BRD4, BRD2, MAFB, BMP6, API5, RFX1, SMAD7, SFRP4, CAMK4, TCF3, SFTPA1, TOR2A, MORF4L2, MAPK1, STK11, FRMD6, TERT, PTH, PPP3R1, STX12, TYMS, APBB1, ROCK1, CHEK1, IL17A, RPS25, CAT, CDK9, BIN1, DOT1L, ZBTB14, HSPBP1, SFRP1, PTPA, ANGPT1, PCBP2, JUP, ETS1, OGT, RB1CC1, INHBA, OMG, SNCA, H2AX, RAD23B, PDX1, ESR1, CTBP2, KDM5B, RPL15, USF2, IL1A, SNAP91, ANGPT2, FOS, POU2F1, PAX3, RPL11, NR3C1, IFNB1, IL7, VNN1, RPL5, ELAVL3, IRS1, GDNF, COL9A1, PPP4R3B, CAVIN1, ETV5, PRKCE, SLC13A1, KREMEN1, PSENEN, CDC45, ALKBH5, MLIP, MAP2K1, NSMCE3, RGS19, TOP2A, APOE, MAMLD1, DOCK3, CHUK, IRF1, KIF3B, LPXN, EFNA3, HDAC2, PPARGC1A, NAB2, AKT2, TFAP2A, TGFB1, ITK, LSS, THG1L, MTCH2, CYP1B1, GPC3, EGFR, CCND1, RBL1, EMP2, PPRC1, IKZF1, FOXF2, SRC, KSR1, RPS7, TGFB3, PRKACB, TOM1L1, E2F4, AR, MXD1, PCYT1A, CENPX, PTK2, PRDM5, FOXO6, SMAD3, NUDT6, DNMT3A, DAPK2, HSP90AA1, AMOT, ABLIM3, SCNN1A, S1PR3, BCL6, PTK2B, GNA12, AHNAK, PELP1, FANCC, DUOX2, FBXO11, CASR, EIF4G2, MYH9, PTEN, TEAD4, EGR1, TRIM71, RBPJ, GDF2, INHA, ACTG1, NREP, CDKN1B, GLI1, CRTC1, HDAC8, PLA2G4A, FOXC2, SALL4, TCF4, EGR3, LEP, MYCN, SMC3, MAFG, SMAD1, MTPN, RPS14, TBP, PRL, WARS1, WDR5, MTOR, TEAD3, SOX6, COLGALT1, FGF7, SMURF2, TERF1, RXRB, IFRD1, RBMS1, BRAT1, ARHGEF11, ERBB4, CUL1, GRIP1, CEBPD, IL5, HOXB8, TGFBR1, CD99, SMARCD3, CYP1A2, NRG1, ERBB2, S100B, E2F2, ZBTB33, TCF7L2, ID2, FST, PIM1, IGFBP2, FOXO3, YBX1, GPD1, SRA1, DAPK1, PREB, RPL23, TNFSF13B, SPRY2, RPS27, MORF4L1, SOX1, GDF15, H1-3, IGF2, SIGLEC10, MXI1, CD38, SOX3, SCX, PLEC, DACT3, MED28, KIF26B, BUB3, FBXW7, GTSE1, DGAT1, SOX11, BLM, KREMEN2, STARD3, MAP2K4, TGM2, FGF2, KIF3A, ATM, BCAS3, POU5F1, JUNB, RPL24, WEE1, GNAQ, KDM4C, SSRP1, HSPH1, TNKS2, LRP6, JAG1, STAG1, NCOR2, IFT88, GCG, HEY1, MYOD1, EPO, GDF5, NRAS, STAT1, RPRD1B, CDC6, MRTFB, HNF4A, MYOC, CTNNBIP1, GPER1, KDM1A, MGMT, OSM, TEAD2, SNTB1, IL3, RAMAC, MZF1, STAT6, GRHL2, WWOX, HTT, DDX17, SREBF1, CPEB1, NUMB, CCN1, GJB2, MARCHF7, FOXL2, VEGFA, MGAT5, TBXT, DYSF, NGF, LCAT, RGS6, COL18A1, KDM4A, THY1, EFNA5, RARA, HRAS, TOP2B, LILRB1, EFNA4, HHEX, APP, KDM4B, QKI, IGF1, LLGL2, IPO9, SLC25A13, ACAT2, HIF1A, TNF, SPP1, DAB2IP, MED1, MUC13, ZNF281, MAGEA4, HGF, BMP2, CCDC88C, LYN, ARHGDIG, IFNG, PPARD, FXN, BRCA1, CCNG1, ZBTB16, HOXA9, EDIL3, SOX2, PAPPA, PURB, E2F3, HS6ST1, MAX, MAT1A, ABLIM1, RET, FGFR2, HSPA9, SKI, RARB, VDR, ETV4, DDX5, CHI3L1, HDGF, ZFHX3, AGT, RPS6KA3, CTSG, S100P, HOXC8, CNOT6, EPCAM, CD28, IRF8, RPA2, FOXO1, LNX2, ATN1, RPS6, RTN4, FN1, LPCAT3, MLLT3, CSDE1, TP63, TNKS, GNL2, XRN2, ERF, RHOJ, ALDH1A2, CLOCK, PCBP4, DDR1, ACVR1B, CCN2, WNT11, H3C14, APH1B, NKX3-1, SIRT1, FBN1, ASS1, BMP4, FGF8, POU4F1, NFKB1, STAT5A, RELA, PRKAG3, ROCK2, CUL3, STRAP, GSTZ1, TAGLN, BDNF, ABRA, CNOT1, ATP1B3, CTBP1, ADCY3, BATF2, WNT3A, SPRY1, HMOX1, TAL1, RAF1, PDS5B, CCNL2, NPAS3, PIK3CA, ADRB2, F7, SETX, ARHGAP1, MXD4, PPP4R3A, TFDP1, STX2, RECK, ENC1, RASSF1, NME1, DDIAS, CSF2, ITGB1, TFAP2C, BMAL1, ROR1, MYC, ABLIM2, LRP8, SDCBP, PLG, CTSB, PCGF2, LYPD6, MAZ, ZMAT3, TRAF7, STAM2, PRMT5, CDX2, HTATIP2, EFNA2, BPTF, DSP, L1CAM, CAV2, MDM2, PTP4A1, ABCG2, WWC1, DUSP1, PTPN3, PKD2, NFATC1, MLH1, CSNK2A1, IL1B, TNFSF13, PPARG, WWTR1, ELL, MAPK9, PTP4A3, STAM, UBE4B, HUWE1, ESR2, CRIPTO, PCSK6, RUNX2, TCF7, IGF2BP1, CNTF, HNRNPU, FOXO4, GNA13, LASP1NB, JAK3, MNT, TAF3, ATG7, DCN, NFKBIA, NOSIP, TSPYL2, GLI2, USF1, IL10RA, TEAD1, AIP, CIP2A, CDC73, NR0B2, DNMT1, COP1, E2F1, TCF7L1, EZH2, CD44, EIF4E, CDC25B, PSEN2, SMAD2, NR2F1, WNT7B, NKX2-3, CALCA, LGALS3, IGF1R, PPP2R3A, FGFR1, DRAP1, CTNNB1, CD22, WNT5A, ADNP, ETV3, TRIM39, MGP, PRKD3, SLC6A12, PDGFRA, HMGA1, SMAD4, CYP1A1, ZMPSTE24, STIL, NFE2L3, DGCR8, PRKCD, NFE2L2, MAPK14, WNT1, AHR, PCDH11Y, PSEN1, VASH2, MYBL2, PKD1, PRMT7, IRS2, CHD7, PGR, FGF5, IL2, IL2RB, HDAC1, EIF2B5, TUBB1, PAX7, RXRA, SNAI2, CXCL8, BTRC, NFYB, SVIL, MAPT, PDE5A, NR3C2, MYLIP, RGS3, RFFL, CYTH1, TP53, MRTFA, FABP2, DOK2, LZTS2, HOXD3, VCAN, DKK1, EPOR, SNAI1, RAC1, E2F5, GLIPR1, CEBPB, ACP3, NR6A1, AMOTL1, MYOCD, MXD3, H1-5, MYB, PRKCZ, INSR, HUNK, DDX20, NKX2-1, MSGN1, TLR7, TSC1, RPS20, CYTH3, RETNLB, EDN1, SEMA7A, GRP, DNAJA2, WT1, RNF111, SHH, STIP1, SRGAP1, PDGFC, STEAP3, POLR2A, PPP3CA, NOTCH1, GSK3B, RARG, DLL1, G3BP2, JAK2, ID3, TTC39B, CREB1, PTGS2, SERPINF1, TBX6, CNOT6L, FREM1, SP110, GLRX, CNOT9, CUX2, YAP1, NSA2, VHL, ATAD2, EFNA1, RCOR1, ZEB2, NFKB2, NINJ1, GREM1, SIN3B, RAD23A, ITGB3, MKNK1, AKT1, KLF11, EIF2B2, PRKCA, PRDM2, GNRH1, PRLR, YY1, FGFR3, IL2RG, HSPA5, NCAM1, FOXC1, AMD1, JUN, CHKA, RBMS3, TWIST1, DICER1, SPRY4, PSMC3, BCLAF1, AGAP2, HESX1, PYHIN1, PRKAA1, ZUP1, ABL1, DDX53, TPM1, F3, NF1, RPS27L, CDKN2A, F2, INS, ATF4, TTC5, ACSL1, EEF1E1, FOXA1, MDC1, ZMIZ2, FGF1, RUNX3, PIM2, ASCL1, TGFB1I1, AURKA, OAZ1, EGF, IL6, HEXIM1, BIRC6, ZNF300, RPL21, HSPG2, CDC7, SP1, LIMK1, FZD8, IL15, UXT, LDLR, NEDD4, CIC, CEBPA, HDAC6, CDKN1A, XRCC5, CXCL13, WASHC1, PTBP1, APC, FOXD3, TNFSF11, OGA, RHOA, RB1, RNASEL, IKBKB, SRF, KDM3A, YY2, SPRR2B, TP73, NSUN6, FOXM1, AXIN1, CREBBP, CD40, RNF20, FOSL2, RAE1, LRP1B, EPAS1, NCOA5, EOMES, ENG, SP3, FGF10, SIN3A, SUCO, EEF1A1, CDH1, TGFB2, GPS2, KLF4, STAT4, SNCAIP, PARP1, NIBAN2, MAPK8, IPMK, SULT2B1, EXT1, HMGN2, FAM3B, RPL23A, CD24, CHCHD2, ACVRL1, ERBB3, MED26, EP300, SMARCA4, PDZD2, FREM2, SIX5, IFNA2, TGFBR2, RPL7A
